Source: Rummagene, which extracts columns of genes from supplementary tables. Genes are given as human symbols even where the study used another organism, and not in the table's order.

Genes (9): COMT, FAAH, IL10, IL13, IL1R1, LTA, NFKBIA, OPRM1, PTGS2
Column: v1.xml-Table_1-Gene

Genes (20): AQP7, ATM, COMT, CXCL8, CYP17A1, CYP19A1, CYP27B1, ELAC2, IL1R2, IL6, KCNA1, KCND2, KCNJ3, KCNJ6, KCNK9, P2RY12, PLAUR, TNF, TNFRSF11B, VDR
Column: v1.xml-Table_2-Gene

Genes (5): ABCB1, COMT, IL6, OPRM1, TAOK3
Column: v1.xml-Table_3-Gene

Paper: PMC6688486
